Paper: PMC8636173 (part 2 of 7)
Source: Rummagene, which extracts columns of genes from supplementary tables. Genes are given as human symbols even where the study used another organism, and not in the table's order.

Column: mmc4.xlsx-Data_file_S3_tab_1-Unnamed_30
Caption: compared with mock controls and safe vector designs (Figures 2E, 2F, 2H, and 2I; **Table S3**)  Table S3. GSEA results for the 106 custom gene sets related to hematopoiesis and leukemia
Genes (86): ADGRG1 AKAP19 ANXA11 AQP3 ARMCX2 ASAP2 C1QL3 CAMP CCN5 CD44 CD86 CDH17 CLDN12 COBLL1 COL5A1 COX17 CRISPLD1 CSF1R CUX1 DGKA DNAJB12 DST ECPAS EDEM1 EEF1AKMT3 ENAM FAM89A FBL FBXO31 FGD5 FKBP1A FLT3 GUCY1B1 GYPB HHIP HIP1 HIP1R HJURP HMGA2 HNRNPAB HOXA1 HOXA9 IMPG1 INO80B ITGAX KLF4 LMCD1 MAL MAP1A MNDA MNS1 MPZL2 MYOF MYOM2 NDE1 NDFIP1 NFATC3 OAS1 PALM PBX3 PDGFD PDZD8 PHLDB1 PLEKHD1 POLE2 PRKAR2B PRKCQ PXDN RAD51 RALGPS2 RFESD RSAD2 SCD SDC2 SH2D4A SIRPB1 SLC16A4 SLPI ST6GAL1 SYNE2 TRAT1 TUFT1 VEGFA VNN1 ZBTB39 ZMYND8

Column: mmc4.xlsx-Data_file_S3_tab_1-Unnamed_31
Caption: compared with mock controls and safe vector designs (Figures 2E, 2F, 2H, and 2I; **Table S3**)  Table S3. GSEA results for the 106 custom gene sets related to hematopoiesis and leukemia
Genes (82): ADAMDEC1 ADAMTS4 ADRM1 AK5 ALCAM ARPP19 ASPH ATP5MJ BABAM2 BCAT1 BLOC1S1 C3AR1 CARD10 CCL3 CCL4 CCND1 CCR5 CD93 CDC25B CDCA3 CDCA7 CEBPD CLEC11A COL1A1 CTNNBL1 CTSV DAB2 DACH2 DGKA DUSP6 EEF1A2 ETV7 FBXL16 FGL2 FXYD6 GBP2 GFRA1 GJA5 GRID1 HMGB2 HNMT HOXA10 HOXA5 ICOS ITK ITM2A KCNG1 LBH LCK MAGI3 MEIS1 MIMS2 NCKAP1 NDC80 NDN NXPH4 OLR1 PLS3 PRDM16 PTAFR PTGS2 RGS9 RRM2 SLC16A1 SLC24A4 SMAD1 SOX6 SOX7 SPON2 SPX STAT5B TBC1D9 TEK TFEC TGFBI TLR4 TNK2 TNPO1 TRIM16 TYROBP VSTM1 YOD1

Column: mmc4.xlsx-Data_file_S3_tab_1-Unnamed_32
Caption: compared with mock controls and safe vector designs (Figures 2E, 2F, 2H, and 2I; **Table S3**)  Table S3. GSEA results for the 106 custom gene sets related to hematopoiesis and leukemia
Genes (87): ABCC4 AKAP12 AKR1C3 ANK1 ARAP3 ATP2A1 ATP8B4 BPGM CALD1 CBX5 CCNO CD74 CD79A CDC45 CLEC4A COBLL1 DPYD DUSP6 ENG EPB41L4A FCGR1A FGF2 FNDC3B FRMD4B FSTL1 FYB1 GOLGA8H GPR171 HAVCR2 HLA-DRB1 HNRNPLL HOXA11 HSPB6 HSPE1 IL6R IRX5 JPT1 KCNK13 KLF5 LEF1 LOXL3 LRIG1 LTF MLLT3 MYO5C NAP1L3 NCAPG2 NCKAP5 NEIL1 NKG7 NKIRAS1 NOXRED1 NR6A1 ORAI2 PIK3IP1 PIK3R6 PKD2 PRDM16 PRR15 PTTG1 PYROXD1 RCBTB1 RIBC1 RPGRIP1 SATB1 SCO2 SCRN3 SDK2 SETDB1 SH2D1A SHISA7 SLC9A9 SNCA SOX6 ST8SIA1 SYNE2 SYNPO TBX1 TFDP1 TGFBI TNFRSF25 TOX TRPC6 TSGA13 VPREB3 ZAP70 ZBTB16

Column: mmc4.xlsx-Data_file_S3_tab_1-Unnamed_33
Caption: compared with mock controls and safe vector designs (Figures 2E, 2F, 2H, and 2I; **Table S3**)  Table S3. GSEA results for the 106 custom gene sets related to hematopoiesis and leukemia
Genes (94): ACO2 ADGRE1 AMY1A APP AR ATP2A3 B3GNT8 BBOF1 BMI1 C1QTNF4 C1orf21 CALR CD163 CD177 CD96 CDC20 CDC25B CDC6 CDR2 CFB CHI3L1 CLEC10A CLIP2 CSF2RA DCXR DEPDC1 DTD1 DYDC1 EGFL6 EIF5 ELL3 FHL1 FXYD5 GALM GNAI1 GPR171 GRB10 GRHPR HLA-DRA HLF HOXA10 HOXA2 HPGDS ICAM4 IDH1 IFIT3 IL6ST ITGA2B ITGA6 KCNE5 KDM5D KLRC1 KPNA2 LARGE2 LDLRAP1 LGALS3BP MCC MKI67 MMP2 MRPS30 MS4A4A NMUR1 P2RY13 PDGFC PENK PGF PLBD1 PRICKLE1 PRKG1 PXDN RASL12 RBP7 SERTAD4 SFMBT2 SLC2A1 SLC38A5 SOCS2 SPRR2B STX3 SUCLG2 SWAP70 SYNE1 TEX15 TIFAB TLCD4 TNFSF4 TUBA4A UBE2C UCHL1 UMODL1 USP53 WRAP53 ZBTB39 ZNF467

Column: mmc4.xlsx-Data_file_S3_tab_1-Unnamed_34
Caption: compared with mock controls and safe vector designs (Figures 2E, 2F, 2H, and 2I; **Table S3**)  Table S3. GSEA results for the 106 custom gene sets related to hematopoiesis and leukemia
Genes (83): ACSL1 AIM2 ANTXR1 AP2S1 ASGR2 BLVRB BMP2K CADM1 CD101 CD1C CD300LF CD7 CD8A CDH1 CHST2 CITED4 CLK1 CPM CRYGD CYTIP DLK1 DTL EDEM1 ELK3 ESPL1 EXO1 F2R FEZ1 GASK1B GMPR GYPB HERC5 HLA-DQB1 HOXA11 HOXA3 HOXB2 ILDR1 IQCK ITGA7 KCTD12 KDM4B KLF3 LCT LEF1 LGALS3 LGMN LTF MACROD2 MAN1C1 MCM6 MSH2 MYADM MYH10 NDN NT5M NUSAP1 PDE10A PGLYRP1 PHACTR1 PRF1 RAG2 RAMP3 RBPMS RIMKLA RUNX3 S100Z SDC4 SH2D5 SLC22A17 SNN SPSB1 ST3GAL1 STAB1 TEX9 TMEM176B TMEM97 TREM2 TTK USP8 VSIR WFS1 WWTR1 ZNF467

Column: mmc4.xlsx-Data_file_S3_tab_1-Unnamed_35
Caption: compared with mock controls and safe vector designs (Figures 2E, 2F, 2H, and 2I; **Table S3**)  Table S3. GSEA results for the 106 custom gene sets related to hematopoiesis and leukemia
Genes (90): ABTB2 ACOT7 ADGRL4 AKAP5 ALDH1A1 ANO6 ATG13 BUB1 CADPS2 CAV2 CCDC68 CCR1 CD1E CD2 CD9 CDC25C CDR2 CEACAM8 CEP55 CEP78 CFD CKAP4 CNR2 COL20A1 COL5A1 CPXM1 CRYBA4 CSF2RB CSNK1D EPC1 FBP1 FGF11 FHL1 FHL2 FNDC11 FOLR2 GATA2 GDF1 HAS3 HDAC2 HDC HLA-DPB1 HOXA3 HOXA4 HOXB2 IDH3A IDS IFITM1 IL1R1 IRF8 ISYNA1 LAMB4 LEF1 LTB LYPD6B MCM5 MMP28 MMP9 MTMR7 NDUFAF1 NECTIN3 NEK3 NFIL3 NRP1 NUDT11 OLIG2 PAQR9 PCNA PCSK6 PSD3 RALGPS2 RANBP6 RASA1 RASGRP3 SCARA3 SIRPG SLC14A1 SLC9A7 SOX1 SPIB STXBP2 TGFBR3 TIPIN TM7SF3 TMEM200A TTLL7 TYROBP UHRF1 UROD XKR5

Column: mmc4.xlsx-Data_file_S3_tab_1-Unnamed_36
Caption: compared with mock controls and safe vector designs (Figures 2E, 2F, 2H, and 2I; **Table S3**)  Table S3. GSEA results for the 106 custom gene sets related to hematopoiesis and leukemia
Genes (84): ABRAXAS1 ADGRG5 AIF1 APP ARMCX1 B3GAT1 BEND5 BMP2K BST1 CA2 CACHD1 CALR CCL3L1 CCR2 CD163 CD28 CD6 CD81 CD8B CDR2 CHST15 CKAP2 CLDN1 CNGA1 CPA3 CREBZF CSGALNACT1 CTSS DOCK9 DSCC1 EDAR EEF1A1 EHD3 ERG FN1 FUOM GAS6 GP1BB GTF2H2C HMGB3 HOXA2 HOXA4 HOXA5 HSPB1 HVCN1 ID2 IFITM2 IL2RB KIF2C LCP1 LMNB1 LY86 MAP3K7 MAP3K8 MMP8 MOAP1 MSRB3 NCK1 NFIB PBK PLAUR PPBP RAB30 RGS2 RHOBTB3 RPL7 RSAD2 S100A9 SFXN3 SLC25A37 SLC34A1 SLC35F2 SMC2 SORL1 SPAG8 SPRY1 TAL1 TLE1 TREML1 TRH TRIM23 VPREB3 WFDC1 ZNF430

Column: mmc4.xlsx-Data_file_S3_tab_1-Unnamed_37
Caption: compared with mock controls and safe vector designs (Figures 2E, 2F, 2H, and 2I; **Table S3**)  Table S3. GSEA results for the 106 custom gene sets related to hematopoiesis and leukemia
Genes (82): ABCG4 ADGRG1 AP1S2 ARL3 BAALC BASP1 BLK BLM C11orf96 CALN1 CCL23 CCNB2 CD1A CD2 CD300A CD53 CD74 CD79A CD79B CEACAM1 CIITA CLEC12B CYBB DCAF12L1 DCBLD2 DNTT DSC2 FAM171B FOXA1 GAMT GLDC GLIPR1 GPR12 GPR174 GYG2 GYPC HLA-G HMBS HOXA5 HOXA6 HOXB3 IER3 IFITM3 IGFBP4 IPCEF1 IQGAP2 ITGAX JMJD1C KIF16B LGALSL LIG1 LINGO2 MANF MECOM MFAP3L MNDA MZB1 NANOG NAP1L3 NEDD4L NKIRAS1 NTRK1 OLFM4 PDK4 PIM1 PREX2 RAB27B RANGAP1 RAPGEF6 RHAG RHBDL2 SAMD11 SAR1B SELENOP SERPINB8 SLAMF1 SNORC SP140 SPTLC1 STEAP3 THEMIS TXK

Column: mmc4.xlsx-Data_file_S3_tab_1-Unnamed_38
Caption: compared with mock controls and safe vector designs (Figures 2E, 2F, 2H, and 2I; **Table S3**)  Table S3. GSEA results for the 106 custom gene sets related to hematopoiesis and leukemia
Genes (87): ADAMTS5 ADM AK4 ARPP21 ATP1B1 CARD6 CASP8AP2 CD6 CENPA CLEC4D CRIPTO DACH1 DEFA3 DERL1 DOK6 DPF3 DSTN ELAPOR1 EPCAM EXO1 FADS2 FAM169A FCRL1 FCRL2 FGD2 GATA2 GIMAP4 GLIS3 GPR153 GPR4 GSX1 HIP1 HOXA6 HOXA7 HOXB6 ID3 IGLL1 IL13RA1 INTS6L ITLN1 ITM2B KIF5A KPNA6 KRT18 KYNU LBR LCP1 LGALS3 LRFN3 LRMDA LY6G6F MAL MEIS1 MLLT3 MTARC2 MYO1D NCAPD2 NID1 NMNAT3 NTF4 OBSL1 OLFM1 PBX3 PCYT1A PDE10A PDLIM1 PPP1R9A PREB PRKAG1 RAB27B RAVER2 RPS13 RRM2B SIGIRR SIRPB1 SLC25A37 SLC39A3 SMC4 SOCS2 SPON2 STMN1 TC2N TNFAIP2 UBE2O ZAP70 ZFR ZNF304

Column: mmc4.xlsx-Data_file_S3_tab_1-Unnamed_39
Caption: compared with mock controls and safe vector designs (Figures 2E, 2F, 2H, and 2I; **Table S3**)  Table S3. GSEA results for the 106 custom gene sets related to hematopoiesis and leukemia
Genes (78): ADCY2 ADRB2 ALDH1B1 ANK1 ANKRD6 ARL5B AURKA BEX1 C16orf46 CARMIL2 CBS CD226 CD40 CEBPE CHI3L1 CLEC4E CNRIP1 CXCL1 CYP2S1 CYP2U1 DACH1 DLGAP5 DMXL2 EPB41 FABP4 FAM3C FBP1 FCGR1A GBP6 GJC2 GUCY1A1 HIGD1A HLA-DRB1 HMBS HMGN5 HMMR HOXA9 HOXB7 IFITM1 IGSF3 IPCEF1 KIF22 LDHB LGALS2 LGALS3 LILRB3 MECOM MLLT3 MPO MS4A3 MYCT1 NCF1 NCR1 NUMB P2RY1 PACS1 PKIG PLCB4 PLD3 PLEKHO1 PLIN5 PLS3 PRF1 PRR36 PTPN4 RASGRF2 RBPMS RGS2 RHPN1 SAMD14 SCO2 SERTAD2 SLC18A2 SNX10 TIAM1 TJP2 TNFAIP2 USP1

Column: mmc4.xlsx-Data_file_S3_tab_1-Unnamed_40
Caption: compared with mock controls and safe vector designs (Figures 2E, 2F, 2H, and 2I; **Table S3**)  Table S3. GSEA results for the 106 custom gene sets related to hematopoiesis and leukemia
Genes (84): ALDOC ANKFY1 ARAP3 BACH2 CALD1 CAMP CASP12 CDC14A CDCA2 CHAC1 CHRDL1 CHST13 CLEC10A CLEC5A CLSPN CMKLR1 CRISP3 CSF2RA CTSS CYP4F11 DGKA DMKN DNMBP DPPA4 EPHB4 FAM89B FBXL2 FRMD4B GBP2 GJA1 GNG2 GOLGA8B HOXB2 IFI6 IFIT2 IGF2BP2 IL10RB IL4I1 IRF4 KDM2A KIF11 KIR2DS2 KLF1 KLF12 LEPR LPAR6 MAL MEGF9 MGLL MMP28 MYLK NCAM1 NOL3 NRIP3 P2RX4 P3H3 PDGFC PIP5K1B PTPRD QPRT RAB34 RRM2 SAGE1 SAP30 SATB1 SETDB1 SGCE SIT1 SLCO4A1 SOCS1 SOD1 SRSF7 TCAF1 TCEAL9 TENT5C TERF1 THBS1 TLR8 TMEM156 TRO VGLL4 WSCD2 YPEL4 ZNF365

Column: mmc4.xlsx-Data_file_S3_tab_1-Unnamed_41
Caption: compared with mock controls and safe vector designs (Figures 2E, 2F, 2H, and 2I; **Table S3**)  Table S3. GSEA results for the 106 custom gene sets related to hematopoiesis and leukemia
Genes (83): ABHD11 AGBL1 ALDH1A1 ANK1 APOBEC3H ARG1 ARHGAP10 B3GNT5 C3 CCL3 CD9 CDCA5 CDCA8 CHI3L1 CLEC7A CPXM1 CSAD DHFR DOCK6 DUSP3 DYNLT1 EIF6 ELP4 EZR FFAR3 FGD5 FGF13 FOXA3 GCNT1 GLB1 GNG7 HHEX HMGA2 HMMR HOXB3 ICA1 IFI27 IFITM1 IGLL1 IQGAP3 ITGA2B JAM2 KCTD12 KIR2DL2 KMO LCK LEFTY1 LHCGR LRMDA LRRN3 LTBP3 MAL MEIS1 MRPL34 MSLN MYCT1 NOSIP NUDT10 OR1L6 OR6C4 PANX2 PDE5A PDGFD PLK3 POLA1 PPP1R16B PRKAR2B RHD SAMD4A SEL1L3 SIRPA SNCA SYNGR1 TBXA2R TCF3 TIMP2 TNFRSF17 TNFRSF21 TYROBP UBR5 UGCG VAV3 ZNF469

Column: mmc4.xlsx-Data_file_S3_tab_1-Unnamed_42
Caption: compared with mock controls and safe vector designs (Figures 2E, 2F, 2H, and 2I; **Table S3**)  Table S3. GSEA results for the 106 custom gene sets related to hematopoiesis and leukemia
Genes (82): ABTB3 ADAM28 AKAP19 APOBEC3A APOC1 ARHGAP24 CCL3L3 CD36 CD38 CD53 CDC14A CDC42EP2 CHAF1B CMYA5 CRISPLD2 CSTA CUL2 CXCR6 CYP4F12 DDX6 DHRS9 DOCK9 DTX4 ECT2 EGF ERG ETS1 FCGR1A FGFR1 GLP1R GNAI1 GNGT2 GP1BA GPR171 GRTP1 HOXB4 IER5 IL13RA1 INCENP IRX5 ISG20 ITSN1 IZUMO1 JAM3 KAZN KLHL14 KRTAP10-8 LDB2 LMO2 MAP1A MMP25 MMP28 MPPED2 MTHFD1 NASP NECTIN2 NQO1 NRP1 PEA15 PLA2G12B PLA2G4C PSMD14 PTCD2 PYGL RAB6C REPS2 RFNG SLC2A9 SLC39A10 SMARCA1 SNPH SNX10 TM9SF4 TNFSF4 TNP2 TRO TRPC6 TRPS1 TSPAN8 VEZT WFDC2 ZNF43

Column: mmc4.xlsx-Data_file_S3_tab_1-Unnamed_43
Caption: compared with mock controls and safe vector designs (Figures 2E, 2F, 2H, and 2I; **Table S3**)  Table S3. GSEA results for the 106 custom gene sets related to hematopoiesis and leukemia
Genes (82): AKT1 ALDH3A2 BLVRB BRIP1 C14orf132 CCL20 CCL3 CD19 CD5 CDK12 CEBPD CFD CFP CHIT1 CRK CSF3R CXCR4 DEPDC1B DRAM1 EBI3 ERCC6L F11R F2RL2 FGR FLT3 GAS7 GPM6B GPX1 HIF3A HMGA2 HNRNPA2B1 HOXB5 HS6ST2 IFITM1 IL13RA1 IL31RA IRAG1 KIF23 KLHL4 KLRD1 LRP1 LY6S MAGED2 MAK MICALL2 MPV17L MYBL1 NAALADL1 NAP1L3 NDUFB8 NME2 NOG NOSIP NR3C1 NRP2 NSG1 NUCB2 OASL PDE9A RBPMS RPL13 RYR3 SATB1 SCML2 SCRIB SCRN1 SGK1 SLC2A1 SLC8A1 SNCA SPTB TBC1D2 TBXAS1 TCF7 TLR10 TSC22D1 TTC38 UBE2L6 UHRF1 VNN1 VPREB3 ZNF521

Column: mmc4.xlsx-Data_file_S3_tab_1-Unnamed_44
Caption: compared with mock controls and safe vector designs (Figures 2E, 2F, 2H, and 2I; **Table S3**)  Table S3. GSEA results for the 106 custom gene sets related to hematopoiesis and leukemia
Genes (79): ALDH7A1 APOC2 ARHGAP6 ARMCX1 AXIN2 C1orf21 CASP12 CAVIN2 CCDC80 CD1D CD302 CIB2 CLDN15 CLEC4A CORO1A CSPG4 CYBB DVL1 E2F8 EYA2 F2RL3 FAM124B FAS FNBP1 FREM1 GALNS GIMAP2 GNAZ GPR171 HLX HMMR HOXB6 IFIT1 IGDCC4 IQGAP2 IRX3 JPT1 KIF4A KLHL24 LAT LGALS1 LGALS3BP LMNA MACF1 MYH11 NLRP1 NUDT11 PHKA1 PIM1 PLAUR PPARG PRKCD PRR5L PTGIR PTGS2 RGS20 RPL29 S100A8 SH2B2 SLC38A11 SLPI SOCS2 SOX6 TADA1 TFR2 TMEM43 TOP2A TPPP3 TRO TSPAN8 TTPA TUSC1 TYRP1 UBE2C VAMP8 VCX3A VLDLR ZC3H12D ZC3H7B

Column: mmc4.xlsx-Data_file_S3_tab_1-Unnamed_45
Caption: compared with mock controls and safe vector designs (Figures 2E, 2F, 2H, and 2I; **Table S3**)  Table S3. GSEA results for the 106 custom gene sets related to hematopoiesis and leukemia
Genes (75): ABCC3 ADAMTS5 ANKLE2 ARG2 AURKA BCAT1 CADPS2 CAVIN2 CCHCR1 CCND1 CD79A CDK18 CKAP4 CLDN23 CLEC4A CLEC4E CRHBP CSF1R CYBB CYP4B1 EFNA1 FNBP1L FOXO1 FZD2 GASK1B HBA1 HMMR HOXA3 HOXB7 HSPA1B ICAM1 IFIT3 IL11RA IL17D KBTBD11 KIAA0513 KIR3DL1 L3MBTL1 LLGL2 LRFN2 MAGT1 MECOM MGAM MMP9 MPDZ MRPL33 MX1 MYCT1 MYL4 MZB1 NRG1 NSG1 NTRK1 OR8D2 PALM2AKAP2 PCCB PDE6A PITX2 PLCH1 PPP1R16B PRR14 RNASE3 RUVBL2 SAXO6 SLC44A4 SLC7A5 SMG7 SOCS2 SORD SPP1 TGM5 TPSG1 TRIM2 ZNF101 ZNF280A

Column: mmc4.xlsx-Data_file_S3_tab_1-Unnamed_46
Caption: compared with mock controls and safe vector designs (Figures 2E, 2F, 2H, and 2I; **Table S3**)  Table S3. GSEA results for the 106 custom gene sets related to hematopoiesis and leukemia
Genes (77): ADGRG2 ALOX5AP ARFGEF1 ARHGAP24 B4GALNT3 BACE1 BFSP2 CAMK1 CAVIN1 CD160 CD1D CD74 CD8A CDC42EP5 CLASP2 CLEC12A CLEC7A COQ8A DALRD3 DGAT1 DIP2C DPF3 DST EFNB1 EMP1 FASLG FRMD4B GDA GMPR H2AC12 HMGB2 HOPX HOXB9 HPGD IFITM1 IGFL2 KIT LAT LCK LRRC26 LYNX1 MLLT3 MTMR11 NAGA NAP1L1 NAP1L2 NDUFB6 OR11H4 P2RY12 PDZK1IP1 PF4 PHF11 PRH1 PSMA3 PSRC1 RAB38 RAD23A RCN1 RO60 RRAS2 RSAD2 SESN2 SGMS2 SH2D2A SOD2 ST18 TBC1D16 TCN1 TDRD6 TNFAIP6 TNFRSF4 TNFSF10 TRIM31 TSC22D2 TUBB2B UBASH3A ZNF334

Column: mmc4.xlsx-Data_file_S3_tab_1-Unnamed_47
Caption: compared with mock controls and safe vector designs (Figures 2E, 2F, 2H, and 2I; **Table S3**)  Table S3. GSEA results for the 106 custom gene sets related to hematopoiesis and leukemia
Genes (82): ACAP1 ADCY3 ADD2 AKR7A2 ALDH1A1 ANLN APOBEC3H ARHGEF10 ARPP21 ATG13 ATP9A AZU1 BATF2 BIRC3 CAMK2B CAMP CAV1 CD22 CLDN5 CLEC5A CP CUL1 CYP4X1 DGAT2 DIPK1B DNAJA4 DPP4 EID3 ELP1 FADS2 FCRLA FDX1 FUT2 GABBR2 GCNT2 GFRA1 GLRA1 H4C14 HCAR3 HSD17B4 IGSF5 IKZF4 IL11RA IRF6 ITGA6 KANK2 KLRC4 LEPR LGALS1 MAP3K7 MCTP1 MLKL MPL MRPS18B NCKAP1 NRG1 OAF PDE8B PDGFC PGM1 PHGDH PLAAT3 PLXDC1 PRDM16 PRXL2A PTGIR RBPMS RPS16 RTN4 SELENOP SH2D1A SLC25A38 SLC43A2 SLC6A8 TASP1 TBX5 TLR2 TMTC1 TMTC2 TNNT1 TTC14 ZNF560

Column: mmc4.xlsx-Data_file_S3_tab_1-Unnamed_48
Caption: compared with mock controls and safe vector designs (Figures 2E, 2F, 2H, and 2I; **Table S3**)  Table S3. GSEA results for the 106 custom gene sets related to hematopoiesis and leukemia
Genes (78): ADAM15 BEX5 C1QL1 CAPG CAVIN3 CBX2 CCR1 CD93 COL4A5 CPEB4 DDAH1 DMXL2 DZIP1L EBNA1BP2 ELMO3 EPHB2 EYA1 FCER2 FREM1 GBP5 H2BC5 HBA1 HCK HDAC9 HEY1 HLA-DQA1 IL17C IL1B IL36A KCNIP3 LAMA2 LBR LEFTY1 LEPROTL1 MAFB MGAT4A MLLT3 MMUT MSI2 NAA38 NAP1L2 NEU1 NIBAN3 NPR3 NTRK1 OCM2 PAQR8 PLBD1 PLD4 PLK4 PLXDC2 PNPLA4 PTGDS RAB30 RCC2 RHCE RMP64 RWDD3 SERPINI1 SF1 SIPA1L2 SLC4A3 SMAD7 SPNS3 SPRR2E STEAP3 STS TACSTD2 TMSB4X TNNI2 TPBG TRIM35 TSPAN33 TXNIP VAMP4 WDR91 ZC3H12C ZNF774

Column: mmc4.xlsx-Data_file_S3_tab_1-Unnamed_49
Caption: compared with mock controls and safe vector designs (Figures 2E, 2F, 2H, and 2I; **Table S3**)  Table S3. GSEA results for the 106 custom gene sets related to hematopoiesis and leukemia
Genes (81): ADGRG6 ASGR1 ATP9A BIRC5 CABLES1 CD1C CD40LG CD79B CDK9 CIMAP1B CKAP5 CLEC6A COPZ2 CPM CPNE3 CRACD CTSH CYP4X1 DARS1 DPP4 DUSP6 EPM2AIP1 ESAM F5 GJA1 GOLGA1 GUCY1A1 H2AC20 HAL HBA2 HDAC11 HEG1 IDE IGFBP7 IL36G IQGAP2 ITGAL JAG1 KIF23 MERTK MICAL1 MLKL MMP2 MRPL37 MUCL3 MYCN MYCT1 NCR2 NDRG4 NR2F6 PASK PCDH9 PDCD7 PLEKHA5 PLPP3 PRKCH PSMD9 QPCT RAPH1 RBBP6 RIN2 RPS4X RTN2 S100A4 SCN3A SGK1 SLC23A2 SLPI SNX8 SORL1 SPECC1 SPIB SPNS3 TF TIE1 TNNT2 TPP1 TRAF3IP3 TWSG1 UBASH3A VPS13C

Column: mmc4.xlsx-Data_file_S3_tab_1-Unnamed_50
Caption: compared with mock controls and safe vector designs (Figures 2E, 2F, 2H, and 2I; **Table S3**)  Table S3. GSEA results for the 106 custom gene sets related to hematopoiesis and leukemia
Genes (80): ABCA5 ABCC4 AP1S2 ARHGAP26 ASPNAT CACNA2D1 CAPN7 CARD16 CD163 CD27 CENPE CENPU CES1 CLDN10 COL5A1 CRISPLD2 CST7 DAP3 DLK1 DMKN DNAJC9 DNAL4 EIF1AX ENAH ERP27 F5 FBP1 GNL3 GRAP2 GUCY1A1 H2AC25 H4C4 HASPIN HEMGN HPCAL1 HRK ID2 IDS IFT80 IGF2R IL17RB IL1RN IMPA1 ITM2A KIAA1549L KYAT3 LAMB1 LCK MAD2L1 MCF2L MGAT4A MTERF4 MYCT1 MYL1 NCALD NIPAL1 NOSIP PAQR8 PCMT1 PICALM PLEKHF1 POU4F1 PTPRD RAP1A RBPMS2 RIIAD1 RSAD2 RTP4 SCIMP SEMA4A SIRPA SLC14A1 SLC29A1 SLITRK4 STAP1 TFDP2 TFRC TMEM156 TMEM176B TRAF1

Column: mmc4.xlsx-Data_file_S3_tab_1-Unnamed_51
Caption: compared with mock controls and safe vector designs (Figures 2E, 2F, 2H, and 2I; **Table S3**)  Table S3. GSEA results for the 106 custom gene sets related to hematopoiesis and leukemia
Genes (80): ABLIM1 ADCY6 ADM AKR1C2 ALOX5AP ASB9 BRWD1 CAT CCL14 CD52 CDC50B CFP CLMN CMAS COL1A2 CRHBP CRIPTO CST7 CTCF CTSF CXCR2 DLG5 DOK4 DST EGFR ENG ERG EVC2 EXT2 F5 FES H4C3 HAS1 HBA2 HBZ HIVEP2 HRK IQCE IRF7 KIF11 KLHL4 KLRC1 KLRF2 LDLRAD4 LRP11 LY96 MYL10 NDC80 NIBAN3 NMT2 NRIP1 OBSCN OSBPL1A PEAR1 PELI1 PKP3 PLVAP PRAM1 RAB11FIP5 RAPH1 RBM38 RD3 ROBO1 RSAD2 RUBCNL SASH1 SIRPB2 SIX3 SKAP1 SLC6A15 SLC6A8 SORD SRPK3 SRRT STXBP5 TNFSF13 TRAF3IP3 UGT8 VTI1A WDR91

Column: mmc4.xlsx-Data_file_S3_tab_1-Unnamed_52
Caption: compared with mock controls and safe vector designs (Figures 2E, 2F, 2H, and 2I; **Table S3**)  Table S3. GSEA results for the 106 custom gene sets related to hematopoiesis and leukemia
Genes (78): ABCC4 AKTIP ALS2CL ARHGAP6 ARNT2 C18orf54 CACNB2 CCR2 CD27 CD302 CDH2 CDHR1 CDK11B CDK14 CDKN2B CFP CUTA CXXC4 CYBA DST E2F5 EMC9 ERC1 ERG ERO1B ESR1 FAM111A FBXL13 FCRLA H1-4 H3C6 HAPLN3 HES1 HLA-DOB HOPX ICAM4 IRX3 ISG15 KGD4 KIR2DL1 LGALS2 LPA LRRC27 LRRTM2 LST1 MAOB MFHAS1 MMP1 MRC2 MYO6 MYT1 NEK2 NFE2 NISCH NME2 NT5E PCED1A POU4F1 PRG4 PRSS3 PSAT1 RASA4 RDX RNASE3 RPS6KA2 SHC3 SLC10A2 SOCS2 SORD TCEA3 TFDP2 TMEM176B TNFRSF21 TRAF5 TRPM2 ULK1 VEGFC XCL1

Column: mmc4.xlsx-Data_file_S3_tab_1-Unnamed_53
Caption: compared with mock controls and safe vector designs (Figures 2E, 2F, 2H, and 2I; **Table S3**)  Table S3. GSEA results for the 106 custom gene sets related to hematopoiesis and leukemia
Genes (75): ABCC3 AFG3L2 AGAP3 ANXA5 APBA3 ARHGAP6 ARHGEF10L BPGM CCR2 CD244 CDC42EP2 CELF4 CENPA CHI3L1 CLEC10A CNTN1 CSF3R CTSG CXCL14 CXCL2 CXCL5 CXCR1 CYBB DENND6B DNASE1L3 DTX1 EPHX2 G2E3 G3BP1 GLRA3 GPM6B GPR21 GSTM5 H3C4 HBQ1 HIVEP2 HLA-DQA1 HVCN1 ICOS IGFBP2 IQSEC2 KLC4 KLF1 KREMEN1 MAGEB1 MAGEF1 MAGI2 MAP7 NEXN NKX2-8 P2RX5 PISD PMAIP1 POP5 PPP1R16B PRSS23 RASL12 RBM15B RORA RPL10 RPLP0 SIT1 SLC11A1 SMARCA1 SNAP23 STAT5B TES TIMP3 TRH TSPAN8 UNC45B VAPA VNN2 ZAP70 ZFPM1

Column: mmc4.xlsx-Data_file_S3_tab_1-Unnamed_54
Caption: compared with mock controls and safe vector designs (Figures 2E, 2F, 2H, and 2I; **Table S3**)  Table S3. GSEA results for the 106 custom gene sets related to hematopoiesis and leukemia
Genes (77): ACSL4 ACTN1 ADAM15 ADCY9 AK2 AKTIP ANK1 ANKRD9 ARHGEF6 ATP2A1 CCR6 CD163 CD1B CD22 CD70 CTSW CYFIP1 DACH1 DHRS9 DNASE1L3 DOK2 DPP4 ENPP5 ERG ERMP1 FAM161B FCGR2A FGGY FOXG1 GAMT GAS2L3 GP5 GPT2 GRIK2 H2BC5 H3C3 HLA-DQB1 HS6ST2 IFI27L2 IL7R ITGB3 LDB1 LEF1 LIN28A MAP3K9 MAPK8 MARCKS MDM4 MEF2C MEPE MKI67 MPPED2 NDUFB10 NFATC2 NFIA NMT2 NPHP1 OSBPL1A PCMT1 PLAAT2 PLSCR4 PPM1J PPP2R2B RBPMS SLC39A4 SLC39A8 SMTN SPANXB1 SRGN TAPBPL TBXA2R TBXT TMOD1 TPM4 UROS VEGFD ZBP1

Column: mmc4.xlsx-Data_file_S3_tab_1-Unnamed_55
Caption: compared with mock controls and safe vector designs (Figures 2E, 2F, 2H, and 2I; **Table S3**)  Table S3. GSEA results for the 106 custom gene sets related to hematopoiesis and leukemia
Genes (72): AADACL4 AMACR BBX BMP2K CAPN5 CBX5 CD19 CD8B CD9 CHST13 CR2 CYB561 CYTH1 DACH1 DGAT2 DMTN ELANE EMP1 EVA1B FAM193B FGD4 FSTL1 GLUL GNPDA1 GPR18 GRB10 H2AC18 H3C2 HBA2 HEMGN HMGA1 HPSE HSPA4 HTATIP2 ICOS IDH1 ITM2A ITPR1 KIR2DL5A LMTK1 MAPK10 MEIS1 MGST1 MMRN1 MRC2 MS4A6A NF1 NHP2 PANX2 PCP4L1 PDGFC PDZK1IP1 PID1 PLA2G4C PLCG2 PLOD2 PROX2 PSD3 RBMS1 SEMA4F SLC2A1 SLC31A2 SNX8 SRGAP2 STRBP THBS1 TPD52L1 TRA2A TREML1 TUBB6 WNK3 ZNF385D

Column: mmc4.xlsx-Data_file_S3_tab_1-Unnamed_56
Caption: compared with mock controls and safe vector designs (Figures 2E, 2F, 2H, and 2I; **Table S3**)  Table S3. GSEA results for the 106 custom gene sets related to hematopoiesis and leukemia
Genes (76): ABHD17A AKR1C4 ATP1B2 B3GALNT1 BHLHE40 CBX4 CD300LB CDCA7 CENPA CHI3L2 CLEC4A CMTM5 CPNE8 CTF1 CX3CR1 DGAT1 DNMT3B DOCK5 EFNA1 EIF2AK3 ELOVL6 FGF13 FGF7 FGR GCSH GMPR GPM6A GRIA3 GYPE HGF HLA-DRB4 HLF KRT16 LCN2 LRATD2 MAF MAPKAPK2 MARCKS MID1 MME MYL4 NAP1L3 NDUFS6 NMT2 NRIP1 OAS2 ONECUT2 PDE4B PILRA PLEKHG7 PROM1 PSMD5 RHBDF1 RNH1 RSL24D1 RSPH9 S100A8 S1PR3 SH2D1A SIGLEC5 SLA SLAMF7 SMOX SNX10 SOCS2 STX1A STYK1 SUPT3H TAF1D TCF19 THAP9 TMC7 TMPO VPS37B WFDC1 YPEL4

Column: mmc4.xlsx-Data_file_S3_tab_1-Unnamed_57
Caption: compared with mock controls and safe vector designs (Figures 2E, 2F, 2H, and 2I; **Table S3**)  Table S3. GSEA results for the 106 custom gene sets related to hematopoiesis and leukemia
Genes (73): ACADSB ALDH1A1 ARHGEF5 BTBD3 CALN1 CCDC50 CD22 CD34 CD48 CD83 CDCA7 CPA3 CPNE8 CYP2E1 DDX17 DHRS7 DNMT3B DPP4 DUSP6 EVI2B FAM124B FGD2 GATA3 GMPR GP1BB GYPC HLF IMPA2 IRF8 ITM2A KITLG LAPTM4B LRRC2 LRSAM1 LUM MAT2A MBOAT2 MED12L MPZL2 MSRB3 NDUFAF1 NECTIN1 NIBAN3 NTF4 OAS1 PDZK1IP1 PI3 PLCB4 PRKCA RABGAP1 RETN S100A10 SHTN1 SIGIRR SLAMF6 SLC22A4 SLC6A9 SNTB2 SPX TACC2 TARBP1 TMEM40 TNFRSF9 TPM2 TPX2 TRIM7 TSPOAP1 TUB UCK2 VAT1 VMO1 WEE1 ZBTB7B

Column: mmc4.xlsx-Data_file_S3_tab_1-Unnamed_58
Caption: compared with mock controls and safe vector designs (Figures 2E, 2F, 2H, and 2I; **Table S3**)  Table S3. GSEA results for the 106 custom gene sets related to hematopoiesis and leukemia
Genes (74): ABCB10 ADCY9 ADGRL2 ARMCX1 BEND4 CDKN1A CDS1 CLMN CPA3 CPNE7 CSF1R CTR9 DOCK4 DOCK5 EBF4 EPB41L3 ETS1 ETV7 FBN1 FBXO30 FKTN FPR1 FZD4 GAS7 GCKR GFM2 GJA4 GPRC5C HCAR2 HOPX HSPA6 IL5RA LILRA1 LXN MACROD1 MAL MNDA MPP1 MSRB3 MTMR9 MYOF NDUFS3 NID1 NT5C2 NUDT8 PAICS PDE4B PDE9A PGLYRP2 POMC PSMA2 PTGDR PTX3 RAB27B RDM1 ROR1 RRM2 SH2D1A SNAPC1 SOCS2 SOWAHD ST6GAL1 SUCO TAF4 TAL1 TBC1D4 TENT5A TKTL1 TRIB2 TRMT11 TSHZ2 TUBGCP2 TXK ZNF83

Column: mmc4.xlsx-Data_file_S3_tab_1-Unnamed_59
Caption: compared with mock controls and safe vector designs (Figures 2E, 2F, 2H, and 2I; **Table S3**)  Table S3. GSEA results for the 106 custom gene sets related to hematopoiesis and leukemia
Genes (73): ALDH1L1 APBB2 ARHGEF12 ARPIN ASNS AZGP1 CACNA2D3 CASP1 CBLB CD69 CD79B CDK1 CLIP3 COL19A1 DLGAP5 DNM3 DNMT3B DSTN EMP1 ETNK1 EXOG FCGR2A FCHO2 FPR2 GIMAP7 GPC4 GRIN2C H2AC15 HBB HOXA5 HOXA7 IL6ST INPP4B ITGA4 ITM2A ITPRIPL2 KRT8 LIMS1 LRIG1 MLLT3 MMP2 MPEG1 MYBPC2 MYL4 MYL5 NDUFAB1 NELL2 NLGN2 NR3C1 NRP1 PALM2AKAP2 PARP9 PDCD10 PDE4DIP PEX12 PLAAT3 PRKCA PTPN4 PTPRE RMND5B RNF157 S100A10 SALL2 SGCG SGK1 SH2D1B SH2D2A SLC25A25 SYNGR1 TACC2 TSPAN13 TTC3 UBXN11

Column: mmc4.xlsx-Data_file_S3_tab_1-Unnamed_60
Caption: compared with mock controls and safe vector designs (Figures 2E, 2F, 2H, and 2I; **Table S3**)  Table S3. GSEA results for the 106 custom gene sets related to hematopoiesis and leukemia
Genes (76): ABLIM1 ADAM19 ADCY4 ADGRG6 APBB2 ATL2 ATP9A BLNK BMI1 BST1 C1orf162 CACNA2D2 CAMK2D CLCNKB CLEC1B CTSB CTSG CYP4F12 DGCR8 DIP2A DSC1 E2F2 EFHC2 FABP7 FNBP4 FNIP2 FOLR1 FOXO1 GCA GPCPD1 GTSE1 H2AC13 HACD4 HK3 HMGA2 HOXB2 HPS1 IL18R1 ITGBL1 LIMS2 MAP4 MINPP1 MRC2 MS4A7 NBPF8 NDRG1 NEDD9 NKG7 NRG1 OAS2 P2RY10 PAOX PCDHGA11 PLEKHD1 PNRC1 PTPRJ RAF1 S100A4 SEL1L3 SETBP1 SGCE SLC22A23 SLC25A13 SLC28A3 SLC2A5 SLC43A2 SNRPF SPINK4 SUPT3H TBC1D4 TMEM119 TRIM47 UNC93B1 UROD YES1 ZNRF1

Column: mmc4.xlsx-Data_file_S3_tab_1-Unnamed_61
Caption: compared with mock controls and safe vector designs (Figures 2E, 2F, 2H, and 2I; **Table S3**)  Table S3. GSEA results for the 106 custom gene sets related to hematopoiesis and leukemia
Genes (75): ACRBP ACSM3 ADAP1 ADD1 AFF2 ALAS2 ATP6V0B ATP8B4 B4GALNT1 BACE2 BSG BTN3A2 CAPG CCDC50 CD244 CDK2AP1 CEBPA CEBPD DRAP1 DUSP18 EID2B ELANE ELAVL3 EPPK1 ETS1 EXOC3L4 F2RL1 FCGR2B FLT3 FRAT2 FRMD4B GABBR1 GDA GIMAP4 GSTM5 HOXB3 HPGD KIR2DL1 KLF8 KRT13 LCE3C LDLRAP1 LGALS1 LRIG1 MGLL MGST1 MRPL33 NEO1 NINJ1 NIPAL2 NPR3 P2RX1 PADI2 PDZK1IP1 PHTF1 PRB1 PROCR PYROXD2 RAB20 S100P SCNN1A SCP2 SEL1L3 SERPINF1 SOCS2 SOX8 TC2N TIMM8A TMEM14C TNFRSF11A TNFRSF13B TNFSF10 TPM1 UBE2C VSTM1

Column: mmc4.xlsx-Data_file_S3_tab_1-Unnamed_62
Caption: compared with mock controls and safe vector designs (Figures 2E, 2F, 2H, and 2I; **Table S3**)  Table S3. GSEA results for the 106 custom gene sets related to hematopoiesis and leukemia
Genes (69): ADAM28 AFAP1L1 APOE ARVCF ARX BCL2A1 CCNA1 CD200 CD93 CDC25C CDCA8 CDKN1A CLEC5A CST4 CX3CR1 DAAM1 DAPL1 DCUN1D4 DDIT4 DES DNTT DPY19L1 DVL2 EPB41 EPCAM F5 FBLN7 GALNS GAN GGA2 GJA5 GLB1L GP1BA GRM8 H2AC8 HACD4 HTR1F ICA1 ITGA6 KIF2C LCN2 LGMN MAP3K5 NFAT5 NLRP12 NOSIP NRG4 OPN3 PBLD PDLIM1 RANBP1 RECQL4 RGS9 RNF213 RPN2 RRM2B SCN3A SEC14L1 SLC16A1 SPEG STAP1 SUPT3H TMSB15A TNFRSF10D TRO TRPM4 USP10 ZBTB10 ZNF257

Column: mmc4.xlsx-Data_file_S3_tab_1-Unnamed_63
Caption: compared with mock controls and safe vector designs (Figures 2E, 2F, 2H, and 2I; **Table S3**)  Table S3. GSEA results for the 106 custom gene sets related to hematopoiesis and leukemia
Genes (75): ARHGAP10 ASF1A BMAL1 CALD1 CCL4 CCL4L1 CD40 CD69 CDCA3 CLDN5 COL5A1 CSF3R CTSS CTSW CYYR1 DBNDD1 DLEU7 DPP4 DUSP1 ECM1 EGFL7 EGLN3 ENPP4 ERO1B FAM178B GAS2 H2AC6 HDGFL3 HES1 HNRNPA1L2 IFNA4 IGDCC4 INPP4B KIF1B LDLRAP1 LY6H MAP7 METTL4 MPZL2 MRPS12 MXRA7 MYH10 NALF2 NCKAP5 NPTX2 NR4A2 NUP37 PDE3A PDGFD PHIP PLAUR PLEK PLXDC2 PRB2 PTPN18 REM2 RFLNB RGS13 RHOF RNPS1 RRM2 SLC27A3 SLC7A6 SRGN ST8SIA4 SYCP3 SYNM TK1 TNFSF8 TSPAN33 UBXN10 USP9X VEGFD VLDLR ZNF683

Column: mmc4.xlsx-Data_file_S3_tab_1-Unnamed_64
Caption: compared with mock controls and safe vector designs (Figures 2E, 2F, 2H, and 2I; **Table S3**)  Table S3. GSEA results for the 106 custom gene sets related to hematopoiesis and leukemia
Genes (78): ADAM22 AGPAT1 ANKRD28 ATP10A BLVRB BTBD3 BTK C5AR1 CCDC136 CCR3 CD33 CHPF2 CKAP4 CNGB1 CPXM1 DNTTIP1 DUSP6 EGR3 FBXL3 FHIP1B FHIT FLT3 FN3K GBP6 GDF1 GSR H2AC4 HSF2 IL2RG IL6ST INSIG1 IRF4 ITGA6 ITSN1 JAKMIP2 KLF4 KRT19 LPCAT3 MAPK9 MROH7 MYO1D NCOA3 NRIP1 OASL PAQR9 PBX4 PFKP PGAP1 PIP4K2B PLAAT4 PLCB4 PODN PPM1G PRKCH PRUNE1 PTPRCAP PXDN RASAL1 RBBP6 RBM7 RFXANK RPL22 SCCPDH SCN4B SLC39A3 SLC44A1 SLC46A2 SLIT3 SOWAHA SPOCK1 STYK1 TEX35 TMEFF1 TRAT1 TSPY3 TYROBP UBLCP1 VWA2

Column: mmc4.xlsx-Data_file_S3_tab_1-Unnamed_65
Caption: compared with mock controls and safe vector designs (Figures 2E, 2F, 2H, and 2I; **Table S3**)  Table S3. GSEA results for the 106 custom gene sets related to hematopoiesis and leukemia
Genes (78): APP ARHGEF3 AVIL BFSP1 C1QTNF4 CAV1 CD38 CDH2 CKAP4 CLEC10A CPNE8 CRIP3 CUEDC1 CYP26A1 DENND2B DOCK1 DYDC1 EIF3A ELOVL4 EMILIN2 ERN1 EXOC3L4 FANCG FHDC1 FKBP9 GAS6 GCA H1-3 HBD HES4 HIVEP3 IGSF10 IL1RN IL33R INPP4B IRF6 ITGAX ITSN2 JCHAIN KCNE5 KIAA0040 LRRC4C LY96 MEF2C MEIS1 MGST3 NAALADL1 NCF1 NET1 NFIA NFIX P4HB PCOLCE2 PKIG PLCB4 PLEK2 PLXND1 PTGDR PTPRC PYGL RAPH1 RBP1 RBPMS RCL1 RGCC RTP2 SCMH1 SCN3A SLAMF7 SRSF8 SYNM TBL1X TMEM38B TTLL12 UNC45B UTP18 WASF1 XAGE2

Column: mmc4.xlsx-Data_file_S3_tab_1-Unnamed_66
Caption: compared with mock controls and safe vector designs (Figures 2E, 2F, 2H, and 2I; **Table S3**)  Table S3. GSEA results for the 106 custom gene sets related to hematopoiesis and leukemia
Genes (75): ABCG4 ADAM23 AMMECR1 APBA2 ARHGAP24 ARK2N ATP1A4 BACH2 BCAT1 BCL11B BCL2A1 CALD1 CCDC150 CEMIP CLDN18 COL13A1 COL2A1 COL4A4 CYP4F11 DLC1 EFCC1 ELMO1 EMB EPCAM ETFA FCGR1A FFAR2 GDF3 GIMAP7 GJA1 GPRC5C GSTM5 H1-2 HDC HHAT INPP4B ITGA7 JUN KIR3DL1 LIG4 LILRA2 MACF1 MFAP3L MLLT3 MTHFD2 MYCT1 OIP5 OR52N4 OR5J2 PAXBP1 PDE3B PDZD8 PICALM PLAAT4 PLCB4 PLCXD2 PMP22 PPARG RAB38 RBPMS RUNDC3A SHC1 SLC2A5 SLC44A4 SLC5A10 SMARCA1 TCF12 TMEM181 TMT1B TSKU TSPOAP1 VCAN VPREB1 WAPL ZYX

Column: mmc4.xlsx-Data_file_S3_tab_1-Unnamed_67
Caption: compared with mock controls and safe vector designs (Figures 2E, 2F, 2H, and 2I; **Table S3**)  Table S3. GSEA results for the 106 custom gene sets related to hematopoiesis and leukemia
Genes (71): ANGPT1 ANGPT2 ARHGAP22 BEX3 BLVRB CBX2 CDH1 CEBPB CNN3 DACH1 DEFA1 DPPA4 DSP DTX4 EIF4EBP1 EML6 ERG FABP5 FGR FRMPD3 FZD6 GCH1 GCNT1 GGA2 GPR68 H1-5 HK3 JAK3 KBTBD11 KBTBD8 KCNH2 KPNA6 LBH MAGED2 MAP4K3 MAPKAPK3 MEX3D MYO1E NLRP3 OPTN OTUB2 P2RX7 PDGFB PDGFD PGBD5 PLA2G7 PLCH1 PROCA1 PTPN2 PYHIN1 RASIP1 RB1 RBPMS2 RCAN1 RGCC RGS8 SAMD4A SATB1 SEL1L3 SLC40A1 SOD2 SPICE1 SRGAP3 SRP19 TBX21 TP53I11 TRABD2A TRAF3IP2 TSPAN33 UNC93B1 ZNF558
